Gene lists read by software from the paper's tables and supplementary files (Rummagene). Names were converted to human gene symbols, whatever the organism studied; row order is not kept.

Genes (7): AXIN1 BGLAP GAB1 KIT NTRK2 RUNX1 YWHAB
Column: mmr-22-06-5041.nxml--Gene
Caption: to be shared in the top 40 genes ranking for DC, CC and EC (**Table II**)  Topological properties of genes in the PPI networkCommonTGOLN2KITPPP1CCFURINPPP4CCANXEGFRNTRK2CXCL1TGFBR1IRS1PPP2R1BMAPK14ATP2A2ABL1YWHABGAB1NANOGCXCL12AXIN1ARRETIL6RUNX1OCLNPXN

Genes (40): ABL1 ADCY3 ADCY6 AR ATP2A2 AXIN1 BET1L CACNB2 CANX CXCL1 CXCL12 CXCL2 DYNC1LI2 EGFR FURIN GAB1 GABBR1 GABBR2 GNB2 GYS1 IL6 IRS1 KIT KMT2A MAPK14 NANOG NTRK2 OCLN PPP1CC PPP2R1B PPP4C PXN PYGB RET RUNX1 RUVBL2 SMURF1 TGFBR1 TGOLN2 YWHAB
Column: mmr-22-06-5041.nxml--Unnamed_0

Genes (40): ABL1 AR ATG5 ATP2A2 AXIN1 CANX CXCL1 CXCL12 DYNC1LI2 EGFR FURIN GAB1 GRB10 GYS1 IL6 IL6R IRS1 ITPKC KIT KLF4 KMT2A MAPK14 NANOG NTRK2 OCLN PHB1 PPP1CC PPP2R1B PPP4C PXN RDX RET RUNX1 SEC61A1 SMURF1 TGFBR1 TGOLN2 TIMP3 YWHAB YWHAQ
Column: mmr-22-06-5041.nxml--Unnamed_2

Genes (40): ABL1 ADCY3 ADCY6 AR ATG5 ATP2A2 AXIN1 CANX CXCL1 CXCL12 CXCL2 EGFR FURIN GAB1 GABBR2 GNB2 GRB10 IL6 IL6R IRS1 ITGA5 ITIH4 ITPKC KIT KLF4 MAPK14 NANOG NTRK2 OCLN PPP1CC PPP2R1B PPP4C PXN RET RUNX1 TGFBR1 TGOLN2 TIMP3 YWHAB YWHAQ
Column: mmr-22-06-5041.nxml--Unnamed_4

Genes (25): ABL1 AR ATP2A2 AXIN1 CANX CXCL1 CXCL12 EGFR FURIN GAB1 IL6 IRS1 KIT MAPK14 NANOG NTRK2 OCLN PPP1CC PPP2R1B PPP4C PXN RET RUNX1 TGFBR1 YWHAB
Column: mmr-22-06-5041.nxml--Unnamed_6

Paper: PMC7646956
